Paper: PMC5889486
Source: Rummagene, which extracts columns of genes from supplementary tables. Genes are given as human symbols even where the study used another organism, and not in the table's order.

Column: mmc1.xlsx-Transcribed_Sequence-associated_gene_name; mmc1.xlsx-Transcribed_Sequence-Ensembl_ID
Genes (42): SOWAHC, XYLT1, TOE1, SYT2, USP47, ZSWIM6, MNAT1, OST4, MARK4, RTF1, CELSR3, HEXB, HABP4, SPAG7, RNF114, ZSWIM7, TP53TG3C, PPP1R37, PELI1, MUTYH, TTC34, REEP5, HIRA, KTN1, MCM7, CCDC92, NOTCH2, ENC1, RSU1, MED16, SPAG6, ANXA10, SNX14, KIT, ZNF664, MDC1, C22orf39, AP4M1, MRPL40, TTC19, GNB2, PITX2
